Paper: PMC10998336
Source: Rummagene, which extracts columns of genes from supplementary tables. Genes are given as human symbols even where the study used another organism, and not in the table's order.

Column: 12935_2024_3241_MOESM2_ESM.xlsx-Sheet1-geneID; 12935_2024_3241_MOESM2_ESM.xlsx-Sheet1-geneName; 12935_2024_3241_MOESM2_ESM.xlsx-Sheet2-geneName
Genes (5): ACADM, EIF4E, ID4, MATR3, PAFAH1B1
